Gene lists read by software from the paper's tables and supplementary files (Rummagene). Names were converted to human gene symbols, whatever the organism studied; row order is not kept.

Genes (780): AAMP ABCB9 ABCG5 ABHD17B ACACA ACD ACIN1 ACOT8 ACP5 ADAMTS3 ADAMTS4 AFAP1 AGPAT1 AHI1 AK8 AK9 AKR7A2 AKT1S1 ALDH6A1 ALG12 ALG2 ALG3 ALKBH1 ALS2 ALYREF ANAPC10 ANAPC13 ANAPC2 ANKMY2 ANKRD16 ANKRD27 ANXA11 AP3M1 AP4B1 APBA3 APBB3 APIP AQP4 AREL1 ARFIP2 ARFRP1 ARHGAP1 ARHGAP9 ARID4B ARL3 ARPC5 ASB3 ASTE1 ATAD1 ATG12 ATG3 ATG9A ATP5PD ATP5PF ATP6V0A4 ATP6V1D ATP6V1G2 ATP7B ATPAF2 AUP1 AURKA B4GALNT1 BAG1 BAG5 BAP1 BCAP31 BLVRB BOP1 BRAP BRCA1 BRD8 BRF1 BRWD3 BSCL2 BTG1 BUB1 C1GALT1C1 C21orf58 C22orf23 C3AR1 C6orf52 CAGE1 CALR3 CAPS2 CASP3 CBARP CBX5 CCDC191 CCDC47 CCDC59 CCK CCPG1 CCR10 CCT3 CCT6B CD247 CDC26 CDC42SE1 CDCA3 CDCA5 CDIPT CDK5RAP1 CDKN2B CDR2 CEBPA CEBPZ CENPK CENPL CEP104 CEP76 CERT1 CETN2 CFDP1 CGGBP1 CHCHD4 CHDH CHMP1A CHPF CIAO2B CIB1 CINP CIP2A CIZ1 CLEC14A CLEC1A CMC2 CNOT7 COA3 COA4 COG4 COG5 COG8 COL4A1 COL4A4 COL4A6 COPA COPE COQ8B COX15 CPEB3 CRAT CRYZ CRYZL1 CSAD CTDNEP1 CWC15 CXCL16 CYGB CYP39A1 DALRD3 DAXX DCDC1 DCLRE1A DDT DDX24 DDX28 DDX31 DDX5 DDX51 DDX54 DEAF1 DENND2B DERL2 DESI1 DEXI DHFR DHFR2 DHRS1 DHX29 DHX57 DIDO1 DLG4 DMGDH DNAH3 DNAI7 DNAJC27 DNAJC30 DNAJC7 DOLK DPH3 DPM1 DPP7 DRC10 DRC9 DROSHA DUOX2 DUSP15 DXO DYNLT2 DZANK1 EBNA1BP2 ECE1 ECPAS EEF1D EEF2KMT EFTUD2 EID2 EIF2B1 EIF2B4 ELL3 ELP1 EMC1 EMC7 ENKD1 ENKUR ENTR1 EPB41L4A EPHA4 EPM2AIP1 ERCC8 ERG28 ERH ERP44 ESF1 EXOC8 EXOSC1 EXOSC5 FAM114A2 FAM161B FAM217A FAM219A FAU FBXL12 FBXL13 FBXL6 FBXO15 FBXO2 FBXO8 FBXW2 FBXW5 FERRY3 FKBP15 FKBP3 FOXA1 FOXL2 FOXM1 FTH1 FTSJ3 G6PD GABRA3 GAK GALNS GART GBA2 GDAP2 GFM2 GGA3 GGTLC1 GLA GLB1L GLMN GLOD4 GLT8D1 GLUD1 GNG5 GNGT2 GNL1 GOLGA2 GOLPH3 GON7 GOPC GORASP1 GPANK1 GPATCH2 GPC2 GRM6 GSTA4 GTF3C1 GUCD1 GYS1 H1-10 H2AC1 H2AC14 H2AC15 H2AC17 H2AC18 H2AC25 H2AC7 H2AZ1 H2BC11 H2BC12 H2BC13 H2BC21 H2BC3 H3-3B H3C4 HAAO HACL1 HADHA HAGH HARS1 HCFC1R1 HCN4 HDAC3 HDAC4 HDLBP HELQ HES2 HIGD1A HIRA HIRIP3 HMX1 HNRNPA2B1 HNRNPDL HNRNPK HPS4 HPS5 HSDL1 HSF2BP HSPA1L HSPD1 IDH3G IFT20 IFT25 IKBIP IKZF5 IL12B IL15RA IL4I1 IL6ST INCA1 INTS13 IQCB1 IRAK1 IRF3 IRGQ IRX2 ITFG1 ITGB1BP1 JAKMIP1 JMJD6 KARS1 KBTBD3 KBTBD4 KCNG3 KCTD10 KCTD19 KCTD9 KDM5B KIAA0753 KIAA1143 KIF9 KIN KLHL28 KMT2C KRIT1 KRTCAP2 L2HGDH L3HYPDH LBX1 LIG1 LINS1 LONP1 LOXL3 LRCH4 LRRC41 LSM1 LSM7 LYAR LYSMD1 LZIC MAD2L1 MAGEA12 MAGEA2 MATCAP2 MBD4 MBOAT7 MBTPS1 MCEE MCM7 MDH1B MEA1 MED19 MED22 MED31 MEF2B METTL1 METTL4 MICOS13 MIMS1 MMAB MMD2 MMP16 MMS19 MMUT MOAP1 MOB3A MORC1 MPLKIP MRE11 MRM2 MROH8 MRPL10 MRPL13 MRPL14 MRPL2 MRPL21 MRPL27 MRPL43 MRPL46 MRPL47 MRPL50 MRPL51 MRPS27 MRPS34 MST1 MTCP1 MTERF3 MTHFR MUTYH MVD MYO19 MYO9A NACC2 NANP NAP1L2 NAP1L3 NCBP2 NDUFA11 NDUFA2 NDUFA7 NDUFA8 NDUFB1 NDUFB11 NDUFS1 NECTIN1 NEDD8 NELFE NETO1 NEURL2 NFS1 NKIRAS1 NME7 NMRK1 NOP14 NOP16 NPAT NPC2 NPRL2 NSD3 NSL1 NSUN2 NTHL1 NUDCD1 NUDCD2 NUDT5 NUDT6 NUFIP1 NUMA1 NUP133 NUP62 NUP88 OARD1 OIP5 OR3A2 ORC1 OSBPL10 OSGEP P3H1 P3H4 PAF1 PARP10 PARP16 PARP9 PATZ1 PAX3 PCDH9 PCED1A PCNA PCSK7 PDAP1 PDCD10 PDK4 PDZD11 PECR PEX1 PEX11A PFDN2 PFN4 PHB2 PHF5A PIEZO1 PIGF PIK3R3 PINX1 PIWIL3 PKM PKP2 PLAG1 PLAGL2 PLCZ1 PLEKHJ1 PLOD3 PMEL PMS2 POGLUT2 POLDIP2 POLDIP3 POLE POLE3 POLL POLR1A POLR2I POLR2L POLR3C POLR3K POMT2 POU6F1 PPA2 PPAT PPIL3 PPIL6 PPP1R10 PPP1R13B PPP1R3D PPP2R3C PPP3CA PPT1 PRAC1 PRDM10 PRKAG2 PRKDC PRKN PRKX PRLHR PROSER1 PRPF40A PSD PSMA1 PSMA2 PSMA7 PSMD10 PSME2 PSME3IP1 PSPH PTCD1 PTGES2 PTRH1 PURG QRFPR RAB11FIP2 RAB24 RAB2B RAB30 RACK1 RANBP10 RARS2 RASAL1 RBKS RBM18 RBM26 RECQL RECQL4 RECQL5 RELA RERE RGS19 RHBDD3 RHOA RHOXF1 RIDA RMND1 RNASEH2C RNF170 RNF25 RNPS1 RPL12 RPL18 RPL24 RPL36AL RPL4 RPL9 RPS23 RPS25 RPUSD1 RRN3 RRP8 RRP9 RSF1 RTN4IP1 RXRB S100A13 SAFB2 SARS2 SDF4 SELENOF SEPTIN10 SERP1 SETD3 SFMBT1 SFT2D1 SGCE SGSH SGTB SH3TC2 SHC1 SHPK SIAE SIRT2 SIRT3 SKA2 SKA3 SKIC3 SLC20A2 SLC25A11 SLC25A32 SLC25A40 SLC25A51 SLC2A1 SLC39A1 SLC39A6 SLC41A1 SLC5A6 SLC66A2 SMARCC1 SMC1A SMC1B SMC6 SMG5 SMG6 SMYD4 SNAP91 SNRNP40 SNRPD2 SNW1 SNX5 SOCS3 SORBS1 SPSB2 SPSB3 SRPRA SRPX SRSF2 ST13 STRN3 STRN4 STX8 SUGP1 SUGP2 SULF2 SUPT7L SURF1 SURF4 TADA3 TAF5L TAF6 TAF9 TAP1 TATDN1 TAX1BP3 TBC1D16 TCP1 TDP2 TDRKH TEX14 TFB2M TFPT THAP10 THAP12 THAP4 THAP5 THAP7 THAP8 THBS3 THOC7 THYN1 TIAM1 TIGD1 TIGD4 TIMM17B TIMM23 TIMM8B TIMM9 TK1 TLN1 TM2D2 TMED8 TMEM176B TMEM205 TMEM234 TMEM258 TMEM59 TMEM9B TNFRSF10A TNPO3 TOB1 TOM1L2 TOMM70 TOP3A TP53 TPGS2 TPK1 TPPP TPR TRADD TRAK2 TRAPPC1 TRAPPC2 TRIAP1 TRIM23 TRIM35 TRIM59 TRIM74 TRIP12 TRMT112 TRMT1L TRMT2A TRMT5 TRMT6 TRPC5 TRUB2 TSC22D1 TSC22D3 TSGA10 TSLIG1 TSSK6 TST TSTD2 TTC13 TUBA4A TXNDC12 TXNDC16 TXNL4B TXNRD2 U2AF1L4 UBAC1 UBL7 UCHL5 UFD1 UGDH UROS USP24 USP49 VIPAS39 VPS29 VPS35 VPS52 VRK3 VSX1 WARS1 WBP11 WDFY3 WDHD1 WDR4 WDR46 WDR53 WDR77 WDR83OS WFDC3 XPA XPC XPO5 XRCC3 XRRA1 YBX3 YIPF3 YME1L1 YRDC YY1AP1 ZBTB25 ZBTB4 ZCRB1 ZDHHC3 ZDHHC6 ZFTRAF1 ZMYM5 ZMYND12 ZNF112 ZNF142 ZNF182 ZNF248 ZNF425 ZNF436 ZNF490 ZNF503 ZNF560 ZNF561 ZNF75D ZSCAN32 ZZEF1
Column: pcbi.0020074.st008.xls-allH2H-NegSymbol; pcbi.0020074.st001.xls-H2Hpairs-NegSymbol

Genes (257): ABCD1 ABCG8 ABI3 ACAD10 ACADSB ACADVL ACO2 ADK AIMP1 AIMP2 ANAPC11 ANKIB1 AP3S1 AP4M1 AP4S1 APEX1 ARFIP1 ARPC4 ATF5 ATM ATP5F1C ATP6V1A BAG4 BANF1 BCCIP BCKDHA BCL2L12 BCS1L BHMT2 BTD BYSL C8G C9orf43 CAPZA3 CBX3 CCT6A CDC123 CDC45 CDK2 CDS2 CHTF18 CKS1B CLCN6 COL4A2 COL4A3 COL4A5 COMT COQ4 COX4I1 CPSF2 CREB3 CREB3L4 CROT CSNK2B CSTF1 CTNS CYB561D2 DHX38 DMAC2L DNM1 DTX3L ECE2 EEF1B2 EIF2S1 EIF4E2 ELMOD3 EME1 EMG1 EXOSC7 FAHD1 FANCM FASTKD2 FBXL8 FBXO36 FBXO44 FKBP10 FKBP6 FKRP FOXRED1 GABPA GMPR2 GOLT1B GRK4 GSTT2 GSTZ1 GTF2H3 GTF3C4 H2AC12 H2AC20 H2BC1 H2BC15 H2BC26 HADHB HARS2 HMGA2 HNRNPA1 HNRNPH2 HOOK3 HSF1 HSPA1A HSPE1 IFI27L1 IGHMBP2 IK IKBKG IL17RB ITPKC KCTD2 KIF20A KLC4 LIAS LRSAM1 MAP3K10 MARCHF5 MASTL MCM4 MCM8 MDH2 MGAT2 MIS12 MOCS3 MPHOSPH10 MPST MRM3 MRPL18 MRPL32 MRPL40 MRPL49 MRPS11 MRPS12 MRPS18B MRPS18C MRPS7 MRRF MSH3 MTA3 MTREX MTRR MTX1 MVK NCBP2L NCSTN NDC80 NDUFA1 NDUFA13 NDUFB5 NDUFS2 NDUFV3 NFKBIB NIP7 NIT1 NMT1 NOP9 NSA2 NSDHL NUDT1 OPRL1 ORC3 ORC6 OSTF1 PAICS PARP3 PDE3B PHF7 PIGW POFUT1 POLK POP1 PQBP1 PRELID1 PRPF4 PSENEN PSMB9 PSMC5 PSMD13 PTK2B PTPA PXMP2 QPCTL QRSL1 RAD17 RAD51C RAD9B RASSF7 RBM10 RFXANK RMI1 RNF123 RNF167 RNF32 RNF5 RO60 RPL7A RPN2 RPS28 RRP1B RUVBL2 SAFB SDHD SEC61B SENP8 SF3B3 SKIC2 SLC25A27 SLC31A1 SLC35A4 SLC39A7 SLC39A9 SLC4A1AP SLIRP SMPD2 SNRNP25 SNX17 SOCS4 SON SPCS1 SPHK2 SPPL2B SRR SSR4 STK16 STK36 STRADB TADA2A TBCB TERF2IP TGS1 TIGD5 TIMM10B TMX2 TOE1 TOX4 TPCN1 TRAPPC2L TSC2 TSPAN4 TTLL9 TUBA4B UBA5 UBE3B UBTD1 UQCRH UROD ZBTB1 ZCCHC17 ZFYVE19 ZGPAT ZNF174 ZNF189 ZNF398 ZNF408 ZNF449 ZNF473 ZNF524 ZNF568 ZNF595 ZNF646
Column: pcbi.0020074.st008.xls-CoFunctionH2H-SymbolPos

Genes (257): ABCB9 ABCG5 ACACA ADAMTS4 AGPAT1 ALG2 ALG3 ALKBH1 ALYREF AP3M1 APBB3 ARFIP2 ARFRP1 ARHGAP1 ATG12 ATP5PD ATP5PF ATP6V1D ATP7B AURKA BAP1 BCAP31 BOP1 BRAP BRCA1 BRD8 CBX5 CDC26 CERT1 CETN2 CHDH CIZ1 COG4 COG8 COL4A1 COL4A4 COL4A6 COPA COQ8B CPEB3 CRAT CYP39A1 DDT DDX24 DDX28 DDX31 DERL2 DHFR DHRS1 DHX29 DLG4 DMGDH DPH3 DPM1 DRC10 DUSP15 EEF1D EIF2B1 EIF2B4 ERCC8 ERH EXOSC5 FAU FBXO2 FBXW5 FKBP15 FKBP3 FTSJ3 G6PD GALNS GART GFM2 GGA3 GLA GLB1L GLOD4 GLT8D1 GNGT2 GPANK1 GYS1 H2AC1 H2AC15 H2AC25 H2BC12 H2BC21 HACL1 HADHA HAGH HARS1 HDLBP HELQ HIRA HMX1 HNRNPA2B1 HNRNPDL HNRNPK HSF2BP HSPA1L HSPD1 IDH3G IKZF5 IL4I1 IRF3 KARS1 KCNG3 KCTD10 KIN KRIT1 L2HGDH LONP1 LRRC41 LSM1 LSM7 MCEE MCM7 MDH1B MED19 MED22 MEF2B METTL4 MMAB MMS19 MRM2 MROH8 MRPL2 MRPL21 MRPL27 MRPL46 MRPL47 MRPL50 MRPL51 MST1 MTHFR MUTYH MYO19 MYO9A NDUFA2 NDUFA7 NDUFB1 NDUFB11 NDUFS1 NEDD8 NELFE NMRK1 NOP14 NPAT NPRL2 NTHL1 NUDT5 NUP62 OSGEP P3H4 PARP9 PCNA PCSK7 PDAP1 PFDN2 PHB2 PHF5A PLAGL2 PLCZ1 PMEL PMS2 POLE POLE3 POLR2I POLR2L POLR3K POMT2 PPAT PPIL6 PPP1R10 PRKDC PSMA1 PSMA2 PSME3IP1 PSPH RAB24 RAB2B RARS2 RBM18 RECQL RGS19 RIDA RNF170 RNF25 RPL12 RPL18 RPL36AL RPL9 RPUSD1 RRP9 RTN4IP1 RXRB SAFB2 SARS2 SERP1 SHC1 SHPK SIRT2 SIRT3 SKIC3 SLC25A11 SLC25A40 SLC39A1 SMG6 SNRNP40 SNRPD2 SRPRA ST13 STRN3 STRN4 SUPT7L TADA3 TAF9 TAP1 TCP1 TEX14 THBS3 TIGD1 TIGD4 TIMM17B TIMM8B TLN1 TP53 TRADD TRAK2 TRIM35 TRIM74 TRIP12 TRMT6 TRUB2 TSC22D3 TSSK6 TST TUBA4A TXNL4B TXNRD2 U2AF1L4 UCHL5 UFD1 UROS USP49 VPS29 VPS35 VRK3 WDHD1 WDR4 YME1L1 ZBTB25 ZDHHC3 ZNF142 ZNF182 ZNF425 ZNF490 ZNF75D ZSCAN32
Column: pcbi.0020074.st008.xls-CoFunctionH2H-SymbolNeg

Genes (27): ANAPC11 ATP5F1C BCKDHA COL4A2 COL4A3 COL4A5 EIF2S1 EME1 GTF2H3 H2AC11 H2AC12 H2AC13 H2AC16 H2AC20 H2AC6 H2AC8 H2BC1 H2BC14 H2BC15 H2BC17 H2BC26 KCTD2 KLC4 LRSAM1 MRPL32 RAD17 TUBA4B
Column: pcbi.0020074.st008.xls-InterestingCoFunctionH2H-SymbolPos

Genes (28): ALYREF ATP5PD ATP6V1D COL4A1 COL4A4 COL4A6 EIF2B1 EXOSC5 H2AC1 H2AC14 H2AC15 H2AC17 H2AC25 H2AC7 H2BC11 H2BC12 H2BC13 H2BC21 H2BC3 H3C4 KIN MRPL2 MRPL27 PSMA2 RPL12 SERP1 TAF9 TUBA4A
Column: pcbi.0020074.st008.xls-InterestingCoFunctionH2H-SymbolNeg

Genes (284): ABCE1 ABCG8 ACAD8 ACADSB ACADVL ACOT13 ADAM9 AFMID AIMP1 AIMP2 ANAPC11 ANKIB1 ANKRD49 AP3S1 APAF1 APEX1 ARMC10 ARPC4 ATF5 ATP5F1C ATP5PB ATP6V1A ATRAID ATXN7 B3GALT6 BABAM2 BAG4 BANF1 BCCIP BCKDHA BCS1L BIVM BLZF1 BTD BUD23 BYSL C1orf50 CCNK CCT6A CDC123 CDC45 CDK2 CDS2 CHCHD7 CHMP5 CHTF18 CKS1B COQ4 COX4I1 CPSF2 CPSF3 CPSF4 CRIPT CSTF1 CTNS CTSA CUTC DAZAP2 DCLRE1B DCPH1 DDX20 DDX42 DDX49 DFFB DHX38 DMAC2L DNAI1 DNAJB9 DRAP1 DUS4L DZIP3 EEF1B2 EIF2S1 EIF3I ELP2 ELP4 ELP5 EME1 ENY2 ERLEC1 ESPN FAHD1 FAM217B FBXO45 FCF1 FEN1 FGFR1OP2 FKBP10 GABPA GID4 GID8 GNPAT GNPTG GOLT1B GPALPP1 GRINA GSTZ1 GTF2H1 GTF2H3 GTF3C4 H2AC13 HADHB HMMR HNRNPA1 HNRNPH2 HOOK3 HSF1 IFT122 IK IKBKG ILK INVS IRAK4 ISCA2 JKAMP KCTD2 KIAA1328 KIF15 KIF20A KIF4A KLHL2 KNTC1 LIAS LRRC14 LSM3 MAF1 MASTL MAU2 MED29 METTL25B MORN2 MORN5 MPHOSPH10 MRPL18 MRPL30 MRPL32 MRPS11 MRPS18C MRPS7 MRRF MRTO4 MSH3 MTBP MTREX MTRR MVK NCBP1 NCDN NDC80 NDOR1 NDUFA1 NDUFAF5 NDUFAF7 NDUFS3 NDUFV3 NECAB1 NFYA NIF3L1 NIP7 NIT1 NKIRAS2 NMNAT1 NMT1 NOP9 NSA2 NSDHL NUBP2 NUDT1 NUP188 ODR4 ORC3 OSTF1 PACRG PACS2 PAICS PARP3 PDE3B PDHX PEG10 PEX13 PFDN6 PGBD4 PHKB PKP4 PMM2 POFUT1 POLH POLK POLR1C POLR2A POP1 PQBP1 PRMT7 PRPF31 PSMC5 PSMD13 PSMG2 PTCD2 PTDSS1 PTK2B PTPA QPCTL QRSL1 RELL2 RGP1 RMI1 RNF115 RNF123 RNF167 RNMT RO60 RPA1 RPL15 RPL7A RPS18 RUNDC1 RUVBL2 SCNM1 SDHA SEC14L2 SENP8 SERPINI1 SF3A2 SF3B3 SFXN2 SHLD2 SKP2 SLC26A11 SLC31A1 SLC35A4 SLC35A5 SLC39A9 SLC4A1AP SLC66A1 SMCR8 SNRNP25 SNRPA SNRPD3 SNX17 SON SPA17 SPCS1 SPHK2 SRD5A1 SRSF11 SSNA1 SSR4 STK36 SURF2 SWT1 TBCB TECPR2 TGS1 THNSL1 TIMM10B TIMM21 TMEM43 TMEM63B TOE1 TOGARAM1 TRAPPC2L TRIM46 TSC2 TSEN34 TTLL5 TUBG1 TWNK TXNDC17 UBA5 UBTD1 UROD VMP1 VPS16 VTI1A WDR3 WDR43 WHR1 ZBTB1 ZBTB49 ZCCHC17 ZDHHC16 ZFYVE21 ZGPAT ZNF408
Column: pcbi.0020074.st004.xls-HumanH2H_withFuguOrth-PosSymbol
Caption: only 13.7% “same-strand” pairs had their gene order and orientation conserved (Table 2) (see **Table S4**)  The Linkage of Consecutive Gene Pairs (csct), Head-to-Head Gene Pairs (h2h), and Same-Strand Consecutive Gene Pairs (ss) between Human and Fugu(1.4 MB XLS)  Click here for additional data file

Genes (294): ABCB9 ABCG5 AKR7A2 ALG12 ALYREF ANAPC10 ANAPC2 ANKRD27 AP4B1 APBB3 APIP AREL1 ARFIP2 ARFRP1 ARHGAP1 ARL3 ASB3 ATG12 ATG3 ATP5PD ATP5PF ATP6V1D ATPAF2 AURKA BAG1 BOP1 BRD8 BRF1 CASP3 CBX5 CCDC47 CEBPZ CENPK CENPL CEP104 CEP76 CERT1 CETN2 CHCHD4 CHPF CINP CIP2A CNOT7 COG4 COG5 COG8 COPE COX15 CRAT CSAD CTDNEP1 DALRD3 DDX28 DDX31 DDX5 DHFR DHRS1 DHX29 DHX57 DIDO1 DLG4 DNAJC30 DNAJC7 DOLK DPH3 DXO EIF2B1 EIF2B4 ELP1 EMC1 EMC7 ENKUR ERG28 ERH ERP44 ESF1 EXOC8 EXOSC1 EXOSC5 FAM219A FBXL13 FBXO15 FKBP15 FOXM1 FTSJ3 G6PD GAK GALNS GART GBA2 GDAP2 GFM2 GGA3 GLA GLMN GLT8D1 GLUD1 GUCD1 GYS1 H2BC13 HACL1 HADHA HAGH HDAC3 HDLBP HELQ HES2 HNRNPK HPS5 HSDL1 IDH3G IKBIP IKZF5 IL4I1 INTS13 ITFG1 ITGB1BP1 KBTBD4 KIAA0753 KIAA1143 KIN KLHL28 KRIT1 KRTCAP2 L2HGDH L3HYPDH LSM1 LYAR LYSMD1 LZIC MBD4 MBOAT7 MCEE MED22 METTL4 MIMS1 MMAB MMS19 MRE11 MRM2 MRPL13 MRPL14 MRPL27 MRPL43 MRPL46 MRPL51 MRPS27 MST1 MTERF3 MUTYH MYO9A NDUFA2 NDUFA8 NDUFB1 NDUFS1 NEURL2 NKIRAS1 NME7 NMRK1 NPC2 NSUN2 NTHL1 NUDCD1 NUDCD2 NUDT5 NUFIP1 NUP62 NUP88 OARD1 ORC1 OSGEP P3H1 P3H4 PAF1 PARP10 PCED1A PCNA PDAP1 PDCD10 PDZD11 PECR PEX1 PFDN2 PIGF PLAG1 PLAGL2 PLEKHJ1 PMEL PMS2 POGLUT2 POLR1A POLR2I POLR3C POLR3K POMT2 POU6F1 PPAT PPIL3 PPP1R3D PRKN PROSER1 PSMA1 PSMA2 PSME3IP1 PSPH PTCD1 RARS2 RBKS RBM18 RECQL RECQL4 RIDA RMND1 RNF170 RNF25 RPL18 RPL9 RPUSD1 RRP8 RRP9 RTN4IP1 SDF4 SETD3 SGCE SGSH SHC1 SHPK SIAE SIRT3 SKIC3 SLC20A2 SLC25A11 SLC25A32 SLC25A40 SLC39A6 SLC5A6 SMC6 SMG5 SMYD4 SNRNP40 SNRPD2 SPSB3 SRSF2 ST13 SUGP1 SUPT7L SURF1 TADA3 TAF6 TAX1BP3 TCP1 TDP2 TFB2M TFPT THAP5 THOC7 THYN1 TIMM17B TK1 TM2D2 TMEM234 TMEM258 TMEM59 TOP3A TPGS2 TPR TRIAP1 TRIM23 TRIM35 TRMT1L TRUB2 TSTD2 TXNDC12 TXNL4B UCHL5 UFD1 UROS USP49 VPS52 WDR4 WDR46 WDR53 WDR77 WDR83OS XPC XPO5 XRCC3 YIPF3 YME1L1 ZBTB25 ZBTB4 ZDHHC6 ZNF142 ZZEF1
Column: pcbi.0020074.st004.xls-HumanH2H_withFuguOrth-NegSymbol

Paper: PMC1487180 (part 2 of 2)
